Gene lists read by software from the paper's tables and supplementary files (Rummagene). Names were converted to human gene symbols, whatever the organism studied; row order is not kept.

Genes (75): LAMA5 TRAM1L1 DMD NPAP1 USP17L2 LILRB1 KIFC3 DSCAM NPY4R RHBDL2 PADI1 ATG2B MAGEA4 MUC12 GOLGA8H CARMIL1 SUMO4 SERINC3 RAET1E EEF2KMT CTTNBP2 OR4C5 DPY19L4 POMGNT1 NEK1 EEIG1 WDR5B DCAF12L1 GABPB2 USH2A ZNF669 ALKAL1 PIEZO1 POLD1 BRWD3 GALE TRAK2 NALCN PGAP1 ITIH1 RPGR MORC4 ZNF777 MGAM TMC1 ACSBG1 MBNL3 ZC3H4 DST TMEM98 MIA2 PTEN PRRT1 NF1 FH ZNF716 PCDHB1 ADAMTS19 KDM6A SLC25A6 KAT2A PRRC2B ZNF799 WRN RAC1 NPFFR1 VGLL3 SPC24 ARHGAP6 NEIL3 EXOSC9 CDC27 TRPM6 USP17L1 WSB1
Column: 41698_2024_569_MOESM2_ESM.pdf-223-IRF3

Genes (72): TRIM55 USP32 USP17L2 ZNF394 PCDHGA4 PLXDC2 GBP2 LCOR PRPS1L1 HPSE2 TPTE2 TIPARP RBM6 ANKRD18A DICER1 MCM6 CD52 ELF3 RGS2 NFIA POLR2B SFRP4 CDC27 CNOT11 FAM217B NUP153 TEX11 GRIA1 LPIN1 ULK4 CACNB2 TEX9 MAP4K4 OR5A1 COG4 COL11A1 WFIKKN1 TARS1 CYTIP IFNA10 SLK KALRN EPPK1 RABGGTB CCNC CENPM TXNRD3 ARHGAP29 ZNF257 MARK1 CEP350 HDC AMY2B PTPN14 KCP PCLO CDH23 NOD2 BCAS3 POTEG GTF2I SPICE1 WWC2 CACNG5 AFM SLC9B1 FAM149A SLC5A3 SMARCC1 CYP2C8 RESP18 TMCC1
Column: 41698_2024_569_MOESM2_ESM.pdf-224-OR51B2

Genes (77): TMEM79 TRAF6 PEX11B SHPRH SLC2A2 THOC5 CWF19L2 HNRNPA3 HAUS3 WDR48 LTBP2 DICER1 ZNF804B KCNMA1 MED13 VPS13C TMEM41A UFL1 AQP12A LTBP1 FNDC1 DDR2 IBTK SF3B3 IKZF1 SEC23A USP17L1 SACK1B PGM1 OFD1 COG4 XRN1 C7 HACE1 COG5 SPEN BZW2 SIGLEC1 CDH17 PPP2R5A SDHD CLCN3 DCHS2 KAT8 GLG1 ILDR1 GLIPR1L1 SLC9D1 SLC12A8 EML6 BAIAP2L1 EPB41L2 FRYL GRM1 HNRNPU MT1X HSPA4 CFAP92 GPATCH8 APC TRIP12 TEP1 ZFP64 ASCC3 CIMIP5 FBXO40 SLC25A6 SHCBP1 HUWE1 ZNF101 RBM28 SPAG17 CHM TJP2 BLM CD3E MPHOSPH9
Column: 41698_2024_569_MOESM2_ESM.pdf-225-BMP5

Genes (62): LIMA1 TMCC1 RNASEH2B DENND4A ZC3H4 XRCC1 EPHX1 ARHGAP44 CCDC81 TUBA4A KLF8 MTMR11 ACTC1 DOK2 ACAT1 C12orf57 SLCO5A1 SAMM50 CBR4 COQ6 KPNA2 TTC17 PLCL1 RNF40 PRDX1 MYH10 SMAD4 CRISPLD2 PYGB AFG3L2 EPC2 TCF12 KIFC1 MYCBP BAZ1B AIFM2 BZW2 EFR3A KRT3 GFPT1 CST7 GALNT6 ALOX12B ACTL6A ARHGAP6 RDH10 VPS13B STS KRTAP21-1 NKAP MAP7D3 SLC13A5 CSNK1A1L YWHAE HEATR6 NSUN6 PSME3IP1 RBM33 AGPAT5 FBXO22 FSCN3 HECW1
Column: 41698_2024_569_MOESM2_ESM.pdf-226-ACAT2

Genes (2241): SORCS1 LMO7 FUT6 EAPP COMMD7 KCNQ2 KCNU1 PPFIBP2 SYNM CTRC CDH5 WFS1 KMT2C KCNC2 MYO7A BLM SPC24 ANTXRL VTCN1 PRODH2 PCDHB5 PNPLA6 EPB41L3 TASP1 ASAP2 OGA ZNF804B TBX19 SPATA31C2 EBF2 EIF2S1 CSMD3 SPTBN4 AIFM1 ANKRD24 OR51F1 TTLL8 UNC79 PALS2 CDH22 UTY EFR3B IL27 NIBAN1 TRIM32 GRIA2 PABPC1L HAO1 SETBP1 BAHCC1 ORC1 SHCBP1 PRKCB TUBGCP2 FAM217B KCNJ12 AURKB EDEM3 SYT3 RERE ERBB2 PRDX1 RAG1 POM121L2 RNF208 LDB2 MBD5 KCNA10 GLIPR1L1 KDM2B DNAH11 TFAP2B AHSG ERI3 CSNK1G1 GPX5 NPEPPS RAP2B CELSR2 ANKRD44 PP2D1 ADGRL2 CRLF1 NFAT5 CBS SIRAL2 MAP4K4 HOXD4 DNAH1 MDGA2 ZSCAN5B SEC62 ZNF677 KIFC3 HSPA4 SLC30A10 POMT2 LRRIQ1 INTS13 CKAP2L NRIP2 LACTB TNXB CRMP1 KIF4B MADD ZNF536 RALGAPA2 SLC6A11 ADAM33 SLC25A38 CENPQ SLC2A2 NOS2 LRRC37A3 SPATC1 BAIAP2 AGT MCM6 AP5Z1 UGT1A3 USP31 MEAK7 OTOGL KRT33B TMX2 APTX ERICH3 TPTE ARHGAP15 ZC3H4 RAC1 ULK4 PGM1 BTBD9 KCNAB2 LRGUK COL3A1 TEX47 MYL1 SPTA1 DDC GPR6 ARHGEF9 FXYD4 NELFCD FAM187B SCD5 TOMM70 MTOR MYH7 SCRIB ADAMTS17 MYH7B HLTF EIF4E1B RNF17 TSNAX POLR2J3 OR4C5 ICA1 TAPT1 KLHL17 POU5F1B IL22 MYH9 P4HTM TRHDE PKNOX2 KLF13 SLC9B1 GALNS CABP1 COL4A1 PEG3 MYOM1 MYO7B LMNTD1 ALX4 BRCC3 TRPS1 ANAPC4 CNTN1 FER1L6 BMP6 HOXA1 BICC1 DHTKD1 PLEKHA7 ZNF628 FNDC1 HHLA1 OR9A2 SFPQ ABI3BP KY CLASP1 TJP2 WHR1 CFHR2 SF3B3 ST8SIA2 CCDC88B LTK SON ANKRD18A PHF21A NFATC2IP CACNA1E OPRM1 C8A TRAK2 CACNA1G ESYT1 CRACD UNC119 LRTM3 ZFP57 PKD1L1 PARP10 THAP4 LPA CEP104 JAG1 PRKCG ATP1A4 H4C5 LSMEM2 NFU1 FTMT PNCK TNRC6C PLK2 USP17L1 XRN1 MYH2 LILRA1 COG5 MAPT PSD4 STRIP2 PIK3R5 CARMIL1 KIAA0825 HIGD2B PLPP3 OR1L8 MITF CCDC81 NUP214 MAP7D3 NOL9 ADH4 RINL CLSTN2 BMP8B ABCA6 GPHRB EFCAB8 PCDHA9 LRRC18 LMNB1 TRPM1 SEC24B PIEZO2 TREM2 SPHKAP BIRC6 INTS11 ATP6V1E1 TMC2 LRRC7 KLK1 LTBP2 GABRG2 GPAT2 OR4K13 MC5R TYK2 WRN CROCC LONP2 UNC45B CD40 YOD1 ADPRH ALPK2 C1orf54 VRK3 DRAM1 RAET1E CSMD2 NRF1 PGAP1 ZFPM2 TTBK1 KCNH3 USP43 ACTG1 TRMT2A PRSS57 COL6A3 FYTTD1 USP17L2 H2AC8 NDUFAB1 HCK SLC2A7 TMEM79 SLIT2 AQP12A SIPA1L1 CALM2 TVP23B C12orf57 PRSS3 NLK MCM10 EFR3A SRSF7 TRPM5 KMT2A TDRD15 CD3E POTEE RANBP2 POLD1 RSF1 FOXD4 LMTK2 KIFC2 AURKA CHD1L OR2T6 MPHOSPH9 GSN FASLG GABPB2 PWP1 TLR3 SPAG9 TTC3 CTTNBP2 GPR12 ST3GAL6 SYF2 GRID2IP PRDM1 TMEM94 PRICKLE2 TUBA3C ETFDH EEF1AKMT4-ECE2 AFG3L2 OTOP3 SULF1 ZEB1 HNRNPH1 CD209 FNBP4 SERPINB9 PPP1R21 ZNF200 PLCB1 PADI1 EIF3A FAM186B GPR158 KIF1A ADGRB3 LRRC15 FH FAT3 BAZ2B ZSWIM7 KCND3 CLVS2 SVIL TINAG RORC GAK THBS2 EP300 ST8SIA3 ZNF112 OFD1 SLC5A3 CYLC1 RARB KCTD9 KRT31 ARHGAP40 NCAPG2 RILPL1 ZDHHC23 BMP7 ZMYM4 SLCO5A1 SP4 KCNH6 SFMBT2 OR5K2 KIF5B MAGI1 TBKBP1 RGS22 RADIL THAP12 ZNF831 VWA5B1 DNAH9 DENND2A ALMS1 SI ALDH1L2 CD1B PPIC SULT6B1 OR4N2 OR1L3 TTC24 GLYATL1 ARHGAP29 PCDHB1 MUC3A ITPR1 SCG5 MAP3K9 FBXO40 ITK CUX2 DST ADAMTS16 MC3R TMEM132B DEFB110 DNAJB6 CPXM2 MED23 MAGI3 CCDC125 ABCA13 OR2T7 SLC7A4 CCDC59 GOLGA3 AOX1 PRPSAP1 AGPS EPC2 CRIM1 EDN3 GRM4 CCNE2 CLEC4C SHE PRRT1 ST18 CHST6 CD52 BMP5 PIWIL3 NCOA7 UGP2 RP1L1 GFPT1 GGCX EDA2R GLE1 FBF1 TIMP3 PLA2G6 AQR ELFN1 ACSBG1 CADM3 CYSLTR1 OR2M5 NUP58 SMYD1 KNTC1 MAGEL2 NKAP PRXL2B BTBD7 COX15 NES PPP2R5A ADGRB1 TRIM58 KPNA2 AGGF1 SLC22A11 MFN2 SUPT6H KLK15 OR2G2 FAM25A ADGRF4 RNF31 CDHR2 LAMA3 ZNF711 HMOX1 MSH4 NEMF ACAT2 KRTAP10-7 EXOSC9 PTEN CNKSR3 KYNU SRGAP1 MYO15A GLI3 ACAT1 MDGA1 OR1S2 EFCAB6 USP11 LRRTM3 IBTK TEX9 EHMT1 CHST2 KAT7 SYT13 ESPN EEF2KMT SIGLECL1 GATA1 TULP3 MC1R RIMS2 MAGEF1 HCN1 DICER1 UTP14C GON4L TTLL12 CNPY1 ABCC5 CLUL1 PLPP7 PCDHA6 TAF1L NPBWR2 BAZ1B TRIML2 ZFHX4 RGS9 ECPAS PWP2 CEBPB IFT172 ATP8B3 CSDE1 CCNL2 ENTPD8 P3H1 COL5A3 HERC2 KRT16 IFI16 FRMPD1 RTP1 YWHAE BAG6 ZNF581 PHKB TMC4 SPATA20 MYRF CYP2F1 PAGE1 ZBTB39 SYNCRIP AOC1 CYFIP2 SYNJ1 PSMD1 TRIM66 GPN1 PRUNE1 MPP1 AMHR2 VARS2 COL9A1 RIMBP2 SENP2 PLCG2 NRG1 TRIM41 THSD7B POGLUT2 RNF14 OR13G1 PCDHA2 SACS CHD7 ATG16L1 ZNF862 METTL2B ANO6 SDSL SULF2 UBAP2 NAPA ATAD1 MYCBP2 FOXS1 C2orf92 GLI1 DMXL1 PIK3CG ZNF425 LOXL1 NR3C2 FAF2 ZNF703 SLC13A2 KRT18 PARP4 IFIT1 SPESP1 PRR23A GRIK2 FYB1 GRM8 ARID1B SACK1B ACTL9 CELA3A ACSS2 CCDC86 MUC16 ARHGAP32 HDC LMNA ZNF263 SDCCAG8 RASGEF1C ARHGDIB OR10R2 GRIA4 USH2A CLSTN3 PHETA1 WDR5B GALNT10 SMAD4 NETO1 OR4Q3 RREB1 EPB42 ESR1 VIPAS39 HLCS KANK1 ZAN CCT6A GALNT8 VPS13B CT47B1 CUL9 MCTP2 PSME3IP1 EZHIP FREM1 PSMB5 IFT54 GNA14 PTPRO CKMT2 GLG1 BCAS3 H2AC16 WASHC2A ACTG2 HGSNAT TRPM8 NSD3 NPY5R PRRC2B GNA11 TMEM43 TRPC6 FERD3L C8orf74 STRIP1 RGS7BP IL17RD PRR18 TRIM55 ZNF813 NEDD4L CHCT1 SCN4A KIT TRPM6 AIM2 LGR4 SMYD2 PLCL1 HBP1 OXSM DAZAP1 RAD51D UNC5CL XKR4 RLIM OAS1 DPY19L4 USP17L22 RUNX2 NEUROD1 PPP1R13L ATP8B2 STOX2 PCDHA13 DNAH8 PCDHGB4 MPPED1 PSMA2 TECR OR51I2 CORO7 DCDC1 TMSB4X POTEF ALKBH2 OR10G4 WDR4 PCSK1 TMEM132D FAM227A TRPV2 OR14I1 ELF2 SCN1A TET2 DLG2 KCNH1 HNRNPA3 ANGPTL7 MS4A14 GRM5 GABRB1 EEIG1 ARRB1 ACOT11 SIGLEC1 BOD1L1 ZNF394 ESPL1 FAM107B PKD2L1 P2RY1 PRSS16 ZNF593 CTNND2 MAF ATAD3B RGS2 NID1 RSAD2 CCDC192 GABRA5 NPAP1 ANKRD18B AIRE APBA2 MTUS2 CDC27 MICAL2 EML6 USP13 NPAS3 ASIC4 GPR78 MBNL3 MTMR11 SMARCC1 CPA5 ST6GALNAC3 ARL11 CHAF1A NOTCH4 ACBD7 MANBA INPP5B THSD1 PCNX3 GPR15 TINAGL1 KCP PSEN2 AMY2B SKOR2 PXDN PKHD1L1 RDH10 FUOM FCSK LAPTM4B JDP2 PLG SHPRH WDR87 CASZ1 PSG1 ARHGEF15 BEX5 KPTN FHL2 ZNF669 ALG10B EPHA3 OR4D1 ZNF608 RASGRF1 SLC35G4 DYSF MYO9A TEX11 PLCB4 PTX4 URI1 ZC3H14 RGPD4 SLITRK5 MGA SURF6 FARP1 DRC11 BZW2 TPK1 CELF2 TUBA4A ARMC5 CEP170 KCNK9 KRT78 DCDC2 ANKH LAMA5 DNAH5 PHC3 CFAP92 KDM5A MBL2 HGF NOBOX PABPC3 SH3PXD2B NRN1 KLF8 TMEM87A FXR1 DSE SAMD9L SMG8 ODAD3 CLIP2 PCLO PRPS1L1 FMR1NB ENG FLRT2 KIRREL1 ABLIM1 TSPAN18 MYH10 TMPRSS15 EVX2 CUBN OR8H1 HACE1 MAP3K19 MFSD11 IL20RB TFCP2L1 SLC22A25 OR4S1 RBM6 RELN ZNF180 BEND4 ARAP3 PRPF6 BRCA1 C16orf46 ZNF316 RGSL1 ALG11 ARID1A TUT1 SEPTIN9 SLC6A20 KLK4 MAD2L2 MFSD1 MACF1 SPART THOC5 NPY4R MSH2 ZNF726 PRMT3 TG LPIN1 CTSZ AK7 AQP8 SFRP4 CACNA1A TAF1B PAX6 NFKBIZ TANGO6 PCM1 VPS41 SERPINB3 MMP3 LTBP1 SMCHD1 SLFN14 CFI ATP13A4 HLA-A NOL6 CHCHD5 LRTM1 GTPBP3 PLIN2 GRM3 CAP1 EPHA2 ZNF257 HNRNPUL1 GOLGA2 SP8 KRTAP3-3 ADAMTS19 NKAIN1 ZBTB46 FSCN3 HMCN1 OR51L1 CCDC175 HOXD3 CPD CBLC GNAQ DLG3 SETD1B OR8J3 BAIAP2L1 SERPINA11 CALCRL USP34 EZH1 RP1 COL11A1 ERMARD KRT3 LKAAEAR1 RAD17 OR4S2 NUDCD1 GRIA1 NFATC1 WNT7A NOD2 PHRF1 MMP2 CT45A1 MOGS SEC23B TRIM46 FAM114A1 RGS12 SEMA3E SYNE2 ANPEP LY6G6F FBXO22 IGF2R GBP5 KCNT2 WDR97 WFIKKN1 GEMIN5 CCDC85A FIGN SORCS3 SPINK2 TCF12 ASB4 PCDH17 CHEK1 ABTB3 SP140 KIF18A RNF4 COL1A2 MMP26 ACTB MSH3 RIMS1 ATP6V0D2 LRRC66 SDK2 SAMD3 MYH4 ERBB3 MED13 NBPF1 PTPRU AOPEP STS KCNB2 SIX4 CAPN8 PGBD3 RIT2 F8 HOOK3 MFSD6 DTHD1 AGO4 SNTG1 SERPINA5 NUP205 MUC2 RAB11FIP1 ZNF687 TARS1 RNASEL CDKN2A DISP1 CDH17 OR51S1 RAB20 TPX2 SCGB1D2 GPATCH2 RESP18 PCDHB7 CDH20 PTPRZ1 CIMIP5 ADAM19 TYW1 ATF5 DPEP1 LARS2 STK11IP S1PR3 LCOR CWC22 CCDC141 PDE4DIP ZNF385A NUP153 NAV3 SAMD9 HECW1 ST8SIA5 TIPARP PARD3 SEC24D CDH7 NUTM2B WASHC2C BCO1 SERPINA12 PAK2 SPATA31F1 C2orf68 PLCH1 GRIP2 LIPE SASH3 CNTNAP3 PDS5B GABRA4 OR5B2 ZNF541 NRXN1 RABGGTB SHANK1 RCSD1 TRAPPC9 TMEM45B TMEM151A ZNF777 FBXW7 TMEM80 GLIS3 ABCB4 TMCC3 ARHGEF28 FHIP1A RNASEH2B SLC25A6 CEP295 THSD4 TAF1A CHCHD7 CTRL FPR1 MTNAP1 TRIP12 MPPED2 FMNL1 BRAP CYP4F12 GSDMB HOXB9 TNC OR2F2 IKZF1 TBC1D24 ANKS3 TAAR6 FBH1 OTUD4 XIRP1 CDH8 PKNOX1 COG4 CACNA1C GALNT2 TOPBP1 KMT2B TPSD1 ARHGEF10L ADGRE5 AJAP1 IL9R NECTIN3 GNPTAB OR51B2 ZNF707 MYH11 USP42 NINL ASB2 ZFAT VPS52 FBXL7 KIF1B CRISP1 ZNF101 TENT5D RAB33B HK3 FCMR DNAI3 GUCY2D PCDHA7 TRIP11 ADCY8 DSCAM DDX10 CNGA2 GRIN3A PLSCR4 GDPD2 SDF2L1 POLR2B CSF2RA ENTREP3 APC NLRP2 EDEM1 FAM178B PLBD2 ZNF671 DDR2 C1orf167 LIMK1 TRIM64B NSMAF XAGE3 NLRP9 NPIPB15 PZP GOLGA8R ERC1 COG8 SLC30A5 OR2T8 KDM6A NAB1 EBLN1 ELOVL4 SLITRK3 CCN4 DNAJC10 PRKRA SALL3 IFNA10 MAGI2 FZD7 GPR142 LILRB1 WDFY3 ZDHHC13 SERINC3 NECTIN2 GANAB AGMO RHOT1 TLR10 H2AC6 FIGNL1 TEDC1 OR5B3 APOB CD8B CALN1 KLHL10 CLPS TACO1 HFM1 PRAMEF11 MYRIP CD1E WNK2 SNRPN MNDA TXNRD3 TEX10 ST6GAL2 CER1 RBM28 NEK1 FBXL14 ZNF800 SKIDA1 ANKS1B OR51E2 SUCO MGAM MARCHF1 FNBP1L SCN5A ZP3 USP32 OTOG RBM33 DDX4 PRG4 ANK2 HSD17B1 HSPH1 CARNS1 PRPF39 FPR3 CSGALNACT1 CBLN1 SPZ1 COL12A1 POLM OR7A17 JMJD4 CYTIP MTPAP STIL CDH23 TPO CDH11 C7 TRMT10B BTAF1 PCNX2 POU6F2 POGZ DLD CCDC9 NDN TMEM242 ABCD3 PXDNL DTNBP1 KIF13B IRX6 TYSND1 HEY1 REG1A BMPR2 GOLGB1 TENM4 LETM1 PLK5 GSPT2 RYR2 PCDHGA6 DYNC2H1 CHD6 DNAJC6 FRAS1 CYP26B1 SLK ZAP70 PIWIL1 CLEC9A MKRN2 TRIM42 MAGEA4 TADA2B NOX4 MPL RPP21 LAD1 SAA2 LGR5 CD109 SPANXD SEMA3A MYT1 SUCLG1 AFM CCDC158 OXR1 CSMD1 SLC2A9 LRP1B CCN5 GYS2 ALKBH4 GCSAML LHX2 PTPRN2 ANAPC5 SPRED2 FAM181A MEIOC DOK2 RNF145 KRT7 MEIS2 AK3 DYNC1LI1 TNPO1 FAM53A TRIM5 GOLGA8K CORO2B CLSPN USP17L7 VCL OMP ALOX12B MSANTD1 SRD5A2 BRD7 ISOC2 SPATA31C1 CCDC8 NLGN4X ZNF592 KRTAP19-8 FUCA1 TTLL11 GLYAT NEIL3 KRTAP5-9 HAS2 OR5L1 LEFTY1 ANK1 THOC2 NSMCE2 LZTS1 TEX13D MPIG6B ADAMTS20 BICD1 STN1 PLXDC2 KAT8 MRC2 WNK1 ZPBP IPO9 BFSP1 SALL4 FASTKD3 ECM2 DPP6 SERPINA9 BMS1 N4BP3 MRGPRF NUDC TACR3 SIRT5 EPN2 FCGR2A CXorf66 ACSL5 AIFM2 GUSB KAT2A BARX2 NF1 DTX1 KCNJ4 FIP1L1 MIA2 TMEM132E PMS2 CHAMP1 TBR1 OR10G9 XRCC1 CEP126 CELSR3 KRTAP21-1 DCP1A WWC2 OTOF FITM2 PSMA1 ADAM2 SIGLEC10 OR9Q2 CCDC149 MMP16 TMEM126B TP53 FAM149A SLCO2B1 RSPO4 ARPP21 IDUA MORC3 PCARE SLC14A2 GPNMB OTOP1 RELCH MATCAP2 ACVR1 MGST2 FFAR3 FSIP2 ATP8A2 OLFM1 NFIA PIEZO1 SAMM50 TRIO ASCC3 SLC8A3 PIP4K2A RPGR DDX54 HEATR6 TRIM49C RHBDL2 PCDHGA4 ABCC10 ANKRD17 PRAMEF2 ARPC1A ZZZ3 SLC17A8 SUSD4 SETD1A TLN2 KBTBD13 ANGEL2 POFUT2 CCNC DOCK10 GRIA3 SLC35B1 DZIP1L FGF21 SLC24A3 SLITRK2 SPATA22 MLPH ACTN4 LILRB2 ZNF362 RNF123 SULT1C3 POFUT4 PHF20L1 CDH10 OLFM3 CYLC2 ASTN1 AGBL1 IRF3 HERC1 GRID1 TBX22 PARVG OR2AJ1 RTTN SYT11 PEAR1 MAPK7 CFAP61 PAPSS2 GALNT6 TOR2A AHCYL2 GRIN2B PLA2R1 ELF3 ELMO3 POMGNT1 CYP11B1 NEB SLC12A9 HIP1R CATSPERD RNF40 SSC5D OR4C15 ATP13A1 TGFBR2 COL6A1 COL17A1 DIP2B TMEM98 CNKSR1 PYCR1 LIX1L SPAG17 ACAN SEL1L NYAP1 RB1CC1 UNC80 ACTL6A WSB1 DUOXA1 KLHL1 CT45A9 LOXHD1 OR2M2 OR5M10 LRRC58 CST7 EEFSEC MAP1B PLEKHB2 MUC12 AHCTF1 HUWE1 ADGRG7 UPB1 HTR1D GPS2 CLCN3 DENND1B DGCR6 MGAM2 SPON1 FANCD2 FER1L5 CYFIP1 OR2A4 MTCL2 PTPRG SMC3 PTPN14 EPOR NBEA NOTCH1 CNOT12 PHF7 MARCHF6 ATF7IP IMPDH2 SLC30A8 XKR5 IPO13 TAAR5 KDM6B KSR1 GPR21 ASPM TLR6 ARMCX2 DCAF12L1 NECTIN4 CEP350 IFT140 CCP110 MEAF6 CHM NALCN HSBP1 UGT1A9 RFX1 EPPK1 PON2 IQSEC3 ALDH9A1 ACSF3 CACNA2D1 CCDC74A MYCBP CTU2 RFX5 MUCL3 DIDO1 FREM3 FREM2 DHX9 EYA3 DAAM2 LMNB2 HECTD4 CEMIP GPRC6A MARK1 FAAH DACH1 KCNJ11 GSC DENND4B TERT HAUS3 PHKA1 KIF6 LNX2 CNOT11 AKAP17A ETV3L ERC2 DCLK2 PRKDC ARHGAP6 PDE1C LCE2B PCDHB4 SEC23A LIG1 RPRD2 SLC25A13 SLC30A2 TNN KIFAP3 UTRN PELI1 ABCG8 TSN ADAMTS3 HMCN2 PIK3CB CYP27C1 NLRP14 CHAF1B YLPM1 OR5T1 SHOC1 LGR6 PATJ TMEM41A C2CD3 TNRC6B EGFR BLTP2 RD3 GLYATL1B TSHZ3 ITIH2 HHIPL2 OR2T3 C1QTNF1 FIGNL2 ARMC10 ABCC4 PFKFB3 LTN1 FRYL TMEM196 ADAMTS15 ZFYVE9 POTEG VGLL3 RAB2A ABCB5 ROCK1 EPRS1 TEX13A CRISPLD2 AGXT2 SUN5 FLNB KLC2 JAKMIP1 OR5A1 GRAMD1B ACTC1 LPAR6 HIRA SDHD WDR48 STAT2 PRR4 SPACA6 NBEAL1 NTAN1 ZC3H10 ZIM2 SPEN MSR1 VIRMA ZNF735 TMEM229A COL22A1 ARHGAP44 NAA40 OR10A2 MRO SLC67A2 SHH OR1C1 HS3ST3A1 PTPRT CYP2D7 RAPGEF4 RUNX1T1 DCHS2 KLHDC3 XIRP2 GIMAP1 CCDC88C ARAP1 TRRAP ZNF236 SLU7 LRRC4C TBX3 KNOP1 FHAD1 TPTE2 GOLGA8H CENPM BAZ2A PREX2 ZNF277 TRPA1 NXF2B PCDHGA11 EFHB CFAP46 KHDRBS2 EPB41L5 CDKAL1 CD200R1 NTRK1 NTNG1 KIF2B TTC28 GIGYF2 NBAS CYP7A1 CSNK1A1L OR2L8 YEATS2 PLEK2 STRN SEH1L CD300LB NPHS1 MEGF6 SLC13A5 EIF3B CARS2 PTGS2 GALE PDCL3 KIAA0232 NBPF4 MBD1 MGAT5 WDFY4 DNER SLC8A1 CASS4 MAN2B2 EP400 TATDN2 SLC13A1 PABPC1 SLC9D1 NLRP10 WDR64 KCTD8 FOXK1 SCN2A CPNE8 TACC2 TMTC1 NLRP3 ATP7B TRAM1L1 CMTR2 ADGRG2 ARPC3 POTEH NRIP3 ADORA3 PDZK1 HIVEP1 PAPPA2 NSUN6 GPR26 NIN SMOC2 CACNG5 ZNF408 ZNF100 GPR45 RPE65 TRIM73 CD177 NUP210 FAM170B CTTNBP2NL COL11A2 ARL1 ADGRV1 MICAL3 VEGFB NEGR1 VWC2 SCN9A FLVCR1 REG1B GFRA3 CYP17A1 NPFFR1 MTHFR RTN4RL1 SLC4A2 GTF2I ANKRD60 ALDH7A1 VPS13C C5orf52 KCNMA1 HNRNPU OR2T11 MORC4 EYS COL24A1 NACA RO60 ZBTB11 TMEM150B GPATCH8 USP48 CACNA2D3 SCAF4 EXOSC5 ZFP64 PTOV1 MTHFD1 INTS9 MNT CTNNB1 SYT8 CEP192 MYT1L CACNB2 DEFB118 FEN1 ILDR1 NFKB2 CACNA1B BCL11A PTCHD3 RNF112 SYNPO2L JAK3 ADH1B NCOR1 MORC2 RNF168 OR52N2 GRHL2 PGGHG MIX23 PAPOLG ARFGEF1 CCDC154 ADCY5 CPO LRATD1 ITGA4 CNGA1 MTR DSP ARHGAP19 OR2M3 LPAR4 PHF20 ALKAL1 PRIM2 COL28A1 TMCC1 GABRG1 UGT3A1 PNN SSRP1 PRDM8 CD300LG LAMA2 LRRN2 PYGB IGSF23 FLT4 DHX29 RBFOX1 IFRD1 TRERF1 CCKBR DPP10 RNASE9 GPR39 FCGBP DDX1 ABCB1 BRI3 COQ6 TMC1 PCDHGA9 UROC1 CNTN3 GRM1 COL6A6 GLRB FAM135B NEFM CCDC63 DMD HPSE2 OR8B4 UBR2 LMTK3 RNFT2 LHX8 MAD1L1 MOV10L1 ELOA2 RFX3 PCDH7 CHRNB4 PTGS1 IGF2BP3 TTN TULP4 PRKCI MEX3C RBM39 DYRK1B OR6A2 HCFC1R1 SCAND3 MALRD1 IZUMO3 STK11 LAMA4 P4HB SBSPON SLC32A1 SKA3 SPICE1 SUPT3H USP33 GDF10 CPT1C KIR3DL2 STAT3 EIF2D UBXN8 STMN1 PGAP6 FBXL18 MROH6 PIP5K1C CYP2C8 CA8 NCAM1 HIVEP2 TTC17 BMPER PLXNB1 ICE1 PUS10 PJA2 LRRC37A EMSY DKK2 DSC1 LIMA1 KCNK2 KCNT1 SKP2 NPNT OSBPL3 CDC42BPG ERO1B DBF4B EXOC4 RIPOR3 SUMO4 HOXC13 TDRKH CASK ITGAX TRAF6 TAF5L TENM3 DCAF8L1 MXRA5 PAK5 CNTROB AIG1 PITPNC1 C10orf90 MAP3K5 MTFR2 TTYH3 ZNF513 COL9A3 TRIM63 ZNF799 RBP3 HPR PUM2 RFT1 OR14J1 SOX13 BOC OR5AN1 ZFTA MECOM FKBP15 C1orf116 GIMAP2 ZNF335 OR8I2 GJD2 AGPAT5 RNF213 NPR1 PRR5 LUZP2 PDE6A RET OR2T34 PRKCZ SOCS6 LMTK1 SECISBP2L DNTT SH3RF3 ZNF423 OR8H3 MYH8 UMODL1 ZNF282 EPHX1 SDK1 CSRNP3 PRR35 RNF135 GDI2 ZNF768 ARL13B NCF2 ZFAND3 TNNI3K SLC12A8 AMER3 PEX11B GCDH SLC15A4 PRKD3 SLC6A18 OPRK1 EIF3E DNAAF4 LDAF1 GBP2 ARHGEF12 NLRP11 PSMD3 C4orf54 ATP13A5 ISX CPAP BRWD3 TRIM7 SPPL2B EPN3 MYO18B NEDD1 MIER2 C9 STAU2 DENND4A PTH2R LRP5 FTL DUS3L HYDIN NLRP12 ULK1 IGSF1 CNTNAP4 DOCK1 GOLGA8S PPIL6 PSMG2 ITIH1 MDN1 SYT9 KPRP MT1X HYAL3 PNMA6E ANGPTL4 ZNF716 ZBBX ADCY2 CRISPLD1 OR5AS1 MUC5AC EPB41L2 BLTP1 TEP1 GC ICAM5 AP4E1 CWF19L2 FLNC HEPACAM2 CNBD1 ZNF365 CBR4 PINK1 ATG2B DERL2 EFCAB5 PPARA RYR3 RSPRY1 CNBD2 GCC2 EYA2 ABCA12 CACHD1 DES EIF2B4 SPEF2 ACSM5 BCAR3 TMPO GGT1 BRCA2 RPS6KL1 KALRN FAM131B SPATA13 SULT1B1 CUL1 CFAP74 FOXP2 ZSWIM5 HSPA2 BLTP3A HELZ FAM47A UMPS NDE1 CASP10 RERG BICRA MMS22L ARIH1 PLB1 UFL1 PSG7 COPS3 ANTXR1 SLC5A1 AKAP6 KIFC1 HCAR2 CEACAM20 PCDHB12 GPR37L1 AOAH SH3TC1 MUC19 PCDH15 HDIP1 MRPL39 ABCC1 CSPG4 PHYHIP DGKQ C2CD5 CDC5L ALS2 LRP4 BLK UNC45A BRAF INTS2 PREX1 SRRM1 NOA1 JAK2 PRX FBXL16 SLC4A8 SH3GL3 PPARGC1A RPS6KA2 SWAP70 CPEB2 CDH6 EPHB1 FOXI3 KCNA5
Column: 41698_2024_569_MOESM4_ESM.xlsx-Supplementary_Data_1-Unnamed_1

Paper: PMC11148097 (part 2 of 2)
